Paper: PMC8909671
Gene lists read by software from the paper's tables and supplementary files (Rummagene). Names were converted to human gene symbols, whatever the organism studied; row order is not kept.

Column: animals-12-00582.nxml--Overlapped_Genes
Caption: p-value in the meta-analysis, with the most significant SNP per locus, are presented in (**Table 2**)  The detailed information of top 50 detected SNPs via meta-analysis in milk yieldDGAT1ENSBTAG00000015040RPAP3ZC3H3MROH1MAF1MAPK15RHPN1VPS28TRAPPC9ENSBTAT00000065585ADGRB1CYHR1PTK2PLECSCRIBGMLFAM135B
Genes (16): ADGRB1 DGAT1 FAM135B GML MAF1 MAPK15 MROH1 PLEC PTK2 RHPN1 RPAP3 SCRIB TRAPPC9 VPS28 ZC3H3 ZFTRAF1
